Paper: PMC12663567
Gene lists read by software from the paper's tables and supplementary files (Rummagene). Names were converted to human gene symbols, whatever the organism studied; row order is not kept.

Column: 41419_2025_8051_MOESM2_ESM.xlsx-S3-Supplementary_Table_S3_VAF_and_mutated_residues_in_matched-tissue_and_PDO
Genes (41): NFE2L2, NF1, PTEN, KRAS, KMT2B, POLD1, ZFHX3, FBXW7, SPOP, KMT2D, ANKRD11, PPP2R1A, ARID5B, ERBB3, FAT1, ESR1, FGFR2, POLE, RRAS2, MED12, CASP8, NSD1, CCND1, SOX17, MSH6, RASA1, CTNNB1, ATM, BCOR, ERBB2, CHD4, PIK3CA, MSH3, FOXA2, TP53, ARID1A, ARID1B, CTCF, APC, JAK1, KMT2C

Column: 41419_2025_8051_MOESM2_ESM.xlsx-S7-Supplementary_Table_S7_VAF_and_mutated_residues_in_matched-tissue_PDO_and_CAF
Genes (36): PTEN, CASP8, ARID1B, MSH3, ZFHX3, KRAS, RRAS2, KMT2C, MED12, CCND1, ERBB2, ERBB3, POLD1, ATM, CHD4, POLE, CTNNB1, MSH6, PIK3CA, TP53, NFE2L2, JAK1, KMT2B, CTCF, NSD1, KMT2D, ARID1A, SOX17, FAT1, APC, FGFR2, NF1, RASA1, FBXW7, ARID5B, ANKRD11
